Gene lists read by software from the paper's tables and supplementary files (Rummagene). Names were converted to human gene symbols, whatever the organism studied; row order is not kept.

Genes (20): SMARCA4, ARID1B, FANCF, MDC1, SMARCA2, CHEK2, ARID1A, HDAC3, ATR, FANCG, FANCI, PTEN, BRIP1, BRCA1, FANCA, PIK3CA, GATA3, NBN, PARP1, RAD50
Column: mmc2.xlsx-Feuil1-Gene

Genes (68): UIMC1, SMARCA2, BRCA1, BRCA2, RBBP8, XRCC4, XRCC3, CDK12, FANCL, SLX4, RAD51C, ARID1B, HDAC2, MRE11, TDG, RAD50, FANCA, EMSY, FANCM, ABRAXAS1, FANCC, RAD51B, BABAM1, FANCF, NBN, CHEK2, PIK3R1, RNF168, PIK3R2, RAD51, BRIP1, MAD2L2, HDAC1, ATRX, FANCB, XPA, RAD51D, BARD1, ATR, MDC1, FANCD2, ATM, RAD54L, PARP1, H2AX, RAD17, FANCG, FANCI, CHEK1, SMARCA4, ERCC1, HDAC3, RPA1, AURKA, PTEN, PIK3CA, XRCC2, BAP1, TOPBP1, ARID1A, TP53BP1, GATA3, PALB2, ERCC2, PPP2R2A, BLM, FANCE, BRCC3
Column: mmc1.xlsx-Feuil1-Gène

Paper: PMC6609837
